Gene lists read by software from the paper's tables and supplementary files (Rummagene). Names were converted to human gene symbols, whatever the organism studied; row order is not kept.

Genes (762): CDKN3 RIPOR2 TMEM106C PSMA7 SMAGP CBX5 COX7C MPC2 ECHS1 PSME2 LMAN2 GPSM3 ORMDL2 CKS1B ERH TUBB IRF8 GRN HNRNPD LSM3 RNASEH2C SRSF7 RPL11 RFC3 PRDX1 STRAP CAMK1D NTMT1 CD1C TBL1XR1 FABP5 CCT3 MT2A TUBB2A BTG2 MARCKSL1 FCMR EDF1 DUSP2 MAD2L2 GTSF1 BRCA2 ZBTB20 NHP2 ATP6V1G1 VDAC1 LAP3 RPLP1 CREB3L2 GMDS SNX2 TLR10 MT1X RPA3 DAP BACH2 NDUFS5 CDC42 TP53INP1 PDIA3 COMMD6 PDCD4 ATP5MF DECR2 EVA1B GNG5 CDT1 RRM1 ATP5F1B ZNF593 AURKAIP1 CAPG CCNA2 GNL3 DNAJC1 ILF2 PPM1G UQCRB CYSLTR1 DNAJC3 RPS27L DBI PLK1 HELLS PPIB PREB SGO2 HMGB1 QRSL1 SRM SEPTIN7 TSC22D3 ACP5 MCM4 RITA1 VCP PTTG1 DRAM2 PLAAT3 ST6GALNAC4 PDIA4 KLF2 TMBIM6 SLAMF7 RPS15A RPS29 SRSF9 OSTC MORF4L2 RPL26 MRPL57 UBXN4 RPL39 GLUL JPT1 PAICS HSP90B1 PIP4K2A NDUFB8 RBM8A PIM2 PLP2 CCT2 TES SURF4 CANX CD24 ADA RABAC1 PLCD1 CDC42SE1 HERPUD1 MYL12A CDK2AP2 CDCA8 CCNB2 BASP1 HSPD1 HLA-DRB1 GAPDH RASSF6 IMPDH2 PDIA2 LDHB POLR2H MRPL22 RPLP2 EZH2 S100A11 RTRAF RPN2 JCHAIN RPS25 SEL1L HDGF PNRC1 TOP2A DDAH2 NAA38 KPNA2 AIM2 RPL38 PLAC8 TPI1 NSA2 ELOB SIL1 GCHFR DLGAP5 SHMT2 STT3B LTB TXNDC11 GRHPR IFITM1 STAC3 GLRX5 NDUFAF3 ACTG1 ATP6V0E1 EXOSC4 RRBP1 BIRC5 SMC4 SH3BP5 CHPF NUCB2 COPE PBK TUBB2B IRF4 B2M LYPLAL1 MAP3K1 SRSF3 MLEC HMGB2 S100A10 PKM CPNE5 PSMB4 CAMLG SLC25A19 PIM1 MARCHF1 MRPL14 SNX3 SLC2A5 EZR LY86 RPLP0 APOD ORC6 PGK1 MYL6 BIK APLP2 TMEM208 DDOST SERPINF1 ALOX5 MTHFD2 CORO1B OSTF1 AP1S2 RPL39L MDH2 CKS2 DNPH1 CNPY3 NDUFS2 ZFP36L2 ERAP2 B4GALT3 CDCA7L MYL12B BACE2 RPL6 DTYMK SPATS2 RPL22 CPSF6 ZFAT MTSS1 MYL6B CD79A HLA-B TLN1 SEC61B CIB1 RGS16 CDC20 CENPF PPDPF BNIP3 H1-5 CCDC167 MAGEF1 TIMM13 TIMM10 DDX39A LMO4 ANKRD12 CNP DYNLL1 ATF4 BTG3 DXO SNRPC ATF5 C1QA CD53 JTB ATP5F1A MYBL2 RGS13 PSMD6 RNF181 ZDHHC21 DSTN MRPS35 CD9 MRPL55 AUP1 SELENOM PPP3CA TNFRSF1B TRAF3IP3 SH3BGRL3 SRGN DERL3 SSR4 CLSPN CD99 H2AC20 CD83 ATAD5 CENPM HSD17B11 EEF1A1 P4HB RPS26 TSPAN3 CLEC2B PARK7 AURKA SEM1 PLPP5 MCM3 S100A6 DAD1 CMSS1 SNRPG PFDN5 FBP1 UBALD2 ATP6V0B TUBB4B MYO1G EIF3B MIB2 HMMR GRK3 UBE2T CENPE HYOU1 HSP90AA1 SELENOS OS9 GPR160 EMB CLIC1 TIMM8B COTL1 H1-4 TFG BCAS4 MEAF6 PSMB9 LCP1 GYPC RGS1 EIF4A1 NANS CCT5 SLC25A39 PFN1 CEP55 PSMC3 TMED2 SMIM14 AICDA MS4A1 EMP3 H1-10 HHEX KLHL42 GTSE1 PRDM15 RPS20 SNRPA EBF1 CD37 FXYD5 NUDT1 TXNIP STMN1 IGL SNU13 APOE SDHC PPA1 YWHAZ MT-ND5 MRPL3 TAGAP CCND2 FADS3 AURKB SLBP SEC61A1 SH3BGRL TRAPPC2L RPS28 MRPS21 PABPC1 DBF4 HLA-DPB1 COXFA4 CELF2 LRRK2 WARS1 ISCU SNRNP70 PTPN22 MLF2 HLA-F ACTG2 H2AZ1 PTPN6 HAX1 ANKRD13A SPAG4 DERL2 SMAP2 AP2M1 NPM3 USP5 FDPS RPS13 PSMB2 DENND6B ERP29 EVI2B ARL6IP4 TIMM17A TLE3 MPEG1 SH3KBP1 TMEM258 RANBP1 TNFRSF17 CAST CD52 PTPN7 POLR2L CHTOP CISD2 SSBP1 RPL34 DNMT1 TESC DTNBP1 HSPA5 CCDC34 TRAF5 RPL9 ERLEC1 H4C3 SRSF2 TMSB4X COXFA4L2 RPL23A CCR10 UBA52 NME1 SNRPD1 NDUFB9 UBE2S SIVA1 PMVK HMGA1 CD38 PRDX5 PSMD8 TUFM CRIP1 ADD1 H2AZ2 ARF4 GABARAPL2 UQCRQ MCM5 RPS8 IDH2 NDUFS6 CMPK1 MACROH2A1 BRI3BP ITM2C TLE1 CTSS TUBA1B PSMD2 VPREB3 IMP4 UBL5 PSMB1 TMED9 DDX5 RPS11 TECR TCL1A CDKN2D COPZ1 RPS23 NUCKS1 MAGOHB ANAPC16 EEA1 SNAP47 MRPL51 IL21R CD48 HLA-DMA PDIA6 NASP RAC1 SYNE2 UQCRC1 LDHA NUDC NAXE EIF4G1 CYBB VIM TPT1 MRPS34 AARS1 CD74 C16orf54 PRDX6 ARF6 GNG7 SSR3 ARID5A PDXK ATP5MC1 GUK1 RPS19BP1 CREBRF ARMCX3 LYAR S1PR4 DDX54 SMCHD1 PARP1 MT-ND3 GUCA1A MRPL37 TFF3 MKI67 PPIF MZB1 PSMA4 ACADVL ATRX ID2 MT-ATP6 AKR1A1 VAMP5 TYMS HMGB3 UQCRH SERF2 DUT FCGR2B ATP5PF MRPS12 SSR2 CIP2A PTPN1 DDIT3 GOT2 AP3D1 TOMM7 CD63 CLPTM1L NLRP7 ASPM RBM3 MCM7 CHCHD2 S100A13 NSMCE1 RPL18A GFUS MTDH NDUFV2 PRMT1 PSMA3 PA2G4 COX5A H1-3 EIF5 RPS17 TACC3 CCNI RNF7 ISG20 POMP PLEKHF2 TRAP1 ATP1B3 REXO2 ODC1 CENPU JUNB RASGRP2 NDUFS8 SELL TNRC6B RUVBL2 RAD51AP1 BANK1 NUSAP1 H2AX FTH1 ANXA4 EIF5A EIF4A3 RPS21 RPL22L1 MIF POLR2I SQSTM1 KIF2C ISOC2 SLC1A4 MRFAP1 CD79B NDUFA11 PGP RPL31 BUD31 SLC25A3 TNFAIP8 GLIPR1 MTPN LAMTOR2 HLA-DQA2 TPM3 C1QB PTPRC RPS6 UBB MCTS1 LSP1 BID CYTH1 PHB2 ALG5 ITGAE SEMA4A GMPPB PCNA GNB3 ADD3 PRDX4 NOP56 LMAN1 PSMB3 POP5 PEBP1 TMED10 TOMM40 SPCS3 TMEM154 RRP7A CARHSP1 HLA-DRB5 HDLBP XBP1 CCNB1 ITGB1 HNRNPAB MRPL27 SLC35B1 ZNHIT1 FKBP11 GPR183 RPS27 MSN ATOX1 SNRPB TUBG1 RPL30 SMC2 ATP5MC3 SP110 TMPO MARCKS VMP1 ASB2 MRPL36 TPX2 H1-2 GINS2 RPL23 CRELD2 ARL6IP5 DERL1 RAN MTCH2 SEC61G PSMB6 RPL36 BIN1 HLA-C NDUFV1 ANAPC11 DCTN2 HDAC7 RPS14 MRPL4 MNDA TK1 IFI27L1 SLX9 IL4R SNRPF PSMB7 MANF SMC1A RPL27A RPL21 SERP1 CKAP4 TRIAP1 SCAND1 DOCK8 EDEM2 GSTP1 PLBD1 AKAP13 CDK1 SEC11C HSPE1 HLA-E ACTR2 INSIG1 NXPH4 RALGPS2 BSG FKBP2 HSPA8 METTL8 CYC1 ZWINT TRABD EMG1 SCIMP ELL2 SDF2L1 ENO1 RPS15 FLI1 SSRP1 MAD2L1 APOC1 NINJ1 MRPS11 YBX3 EI24 RPL41 CDK4 PLEK CALR SNRPE NUCLEOLIN ATM POLR2J FAM107B BEX3 DAPP1 CCT7 JSRP1 RPS12 PXK SELENOK TXNDC17 TKT
Column: 13073_2022_1110_MOESM7_ESM.xlsx-nmBc1-gene
Caption: visualized the most differentially expressed genes between the Bc clusters (Fig. 2G; Additional file **7**)  Additional file 7: Table S5. Top markers of the B cell clusters

Genes (1427): LY96 MT-ND1 ZCRB1 RPL27 PQBP1 MCRIP2 RHOH PDHA1 BCAT1 TRAP1 TMEM131 CHCHD2 ATP5MC2 PPA1 C19orf53 FCMR LSM3 COTL1 POLR2L CHCHD5 SERF2 POMP MT-CO1 NINJ1 TMED10 TLE5 ADAR ARID5A POP7 ATP5MJ WBP11 SYAP1 ITM2B RP9 CIRBP TPT1 AP2M1 DENND1B NIN NDUFA8 NDUFV2 TSC22D3 TXNL4A ARHGDIA OTULIN GNAI2 S100A13 TUBB2B CLEC2D GMNN GRPEL1 NTMT1 ATP5PF PTBP1 BEX3 C11orf58 TRANK1 MAGOHB LUC7L3 MKI67 OST4 CARD11 FCRL5 CYB5R2 DUT KLF2 ATP1B3 MKNK2 MIEN1 HDAC7 H1-5 SRPK1 PPP6R1 BIN1 CELF2 AURKA KIF22 RABL6 LMAN2 ADAM28 MPEG1 DYNLL1 LAP3 H2AC20 GUK1 CNOT1 LIMA1 NDUFB2 H2AZ2 HSPA9 STOML2 SERBP1 CD24 NFKB1 MTMR14 CD83 GPATCH4 CCND2 UQCR10 MRPL36 ETF1 LGALS1 PBK RHOA SLC25A39 H2AC6 RPS27L MRPL14 SWI5 NAP1L4 PYCARD HLA-DMB RPL18A DDX21 NDUFS8 RARS1 LTAP1 NDUFA6 SELENOS TCL1A EEIG1 ZNF106 NPM3 HMGB3 COX7A2 ANAPC5 PTP4A1 GBP2 YIPF2 CBFA2T3 STARD7 ME2 COPE RPL36AL BIRC5 NFATC2IP SIT1 NXPH4 MT1X ACTG2 TNFAIP8 COPA PCNT AP3D1 SOD1 TMEM208 HSPA8 RUVBL1 PSMD2 PDIA6 FTH1 PSIP1 PPIF HCK SLAMF7 ARPC2 CENPW ACTG1 RNF115 EEF2 BIK RTRAF COX6C HTT BSG H1-2 RBBP7 PGD SMC4 NASP SNRPC SH3BGRL HSPD1 POLR1G TOMM20 SRSF11 JPT1 PDE7A ALDH5A1 ST13 RB1 CD58 HSD17B11 DCP2 TMCO1 RPS17 SLBP PIK3IP1 CD47 ATP1B1 HLA-DRA MCM5 CIRSR UQCRFS1 CENPE MRPL51 KLHL6 MCM6 GRHPR PKM MAD2L2 UTP11 FBP1 ZBTB38 TXN MAP4 SYF2 NDUFA11 RACK1 BRI3BP POLR2I GATM SPAG4 TYROBP TUBB PLBD1 SYNE2 LARP1 EIF5A NDUFB7 TYW3 SMIM14 CCT8 CLSPN OFD1 VMA22 CNPY2 DNAJC1 GNL3 PSMD11 BCKDK CARS1 PLCD1 PSMD7 PLAC8 LDHB MT-ND2 C1orf162 PGLS RAB29 HSP90AB1 SRGN SELENOF RSL1D1 MBD2 NDUFC1 VDAC1 JTB MYCBP2 RNF213 COPZ1 ORAI2 PNRC1 ATP5MC1 RPL22 SMAP2 GTSF1 RGS16 SET EMC9 COA4 EDF1 DCUN1D5 ELF1 RABGAP1L GAPDH SPATS2 STK17A FABP5 MZT2B MRPL13 RPS15 TIMM44 PPM1G HSD17B8 PRDM15 WDR4 NUSAP1 NACA MRPL21 GOT2 COX7B STMN1 RAB30 SLX9 CCNI RANBP1 RPL41 BAG1 GORASP2 MT2A SLC2A5 MPG IL4R TXN2 COX6B1 IRAG2 ACAP2 HMOX1 TK1 SNF8 TNFRSF17 LONP1 BIN2 COX7C MLF2 PGP TYMS RBBP4 VNN2 TSPAN13 LYRM4 LAMTOR2 GPSM3 CHCHD10 INTS13 MRPL37 USP16 CD180 MRPL58 HEATR1 RNASE6 GTF3A NUCB1 UBE2M IKZF3 MRPS18A RPL13 CCDC51 GUCA1A MTHFD1 TUBB4B DNAJA2 BCL3 METTL26 PEA15 LAX1 TUBG1 TAPBP B4GALT3 MCOLN2 SRSF9 VAMP5 PCNA TAP1 RPS11 ACP1 PRDX5 GTSE1 CALR TPI1 RTN3 CCNB2 NAXE NCOR1 MTSS1 MZB1 SRSF7 MCM2 CXCR4 BAZ2A MCCC2 SH2B2 FTL WARS1 BANK1 TOX RPL21 IRF8 HSP90AA1 SEL1L MRPL3 RPS27 CDC42EP3 YARS1 TFDP1 DDT NOP56 KIF5B RUVBL2 DDX5 ARIH2 HSP90B1 KIF21A TP53INP1 CEP55 SPCS3 PDIA2 DTYMK P2RY8 RAN TACC3 DENND6B TTN HLA-C H3-3B TMSB10 NIT2 APLP2 HMMR HLA-E TRAF3IP3 RPL23A UVRAG YWHAG ERICH1 IFI16 ATF7IP NLRP7 DYNC1LI1 PDLIM1 POLR2A AHCY TSPYL2 PDCD10 PGK1 SMARCC1 MYC PPIB MLEC ATP2B1 CYC1 COA6 PDXK ZMAT2 CD48 GOLGB1 SSR3 BTG2 UBR4 ACSF3 IKBKE NUP210 SAE1 EIF2AK4 CCNA2 NDUFS2 ISG15 SNAP47 TXNIP HUWE1 NMT1 IFT57 MTHFD2 KREMEN2 GMFG LGALS3 SRSF10 PTPN11 SNX6 HYOU1 RAP1B UFC1 MT-ATP8 TALDO1 SNRPE ERC1 ITGB1 CDK12 RHOQ LAPTM5 EIF4A1 PTPN1 ASXL1 CD82 SERPINB9 SS18L2 CAMK1D DLGAP5 RGS13 EBF1 TIMM10 COPRS MRPS21 MPI CAMK2D BOD1L1 GSTP1 UCHL5 SRP68 PDCD5 TRIM44 PTPN12 IPO5 IDH2 PCED1B NKTR MYO1C ARPC3 SEC61B AP3S1 USP48 TMEM9B NMB SLC25A5 LMAN1 APOE ADA TUBA4A NDUFC2 ITPR2 GET3 PLAAT3 RPL10 GMPPB CDC40 MRFAP1 PPP1R14B RPS9 YWHAE SRSF3 FBXW7 TMEM147 TMBIM6 VMP1 BZW2 DDX54 GFER CLIP1 SUPT16H SBNO1 RPL31 MAPKAPK2 RPS12 RPL13A RRM1 EIF4A2 EML6 RPLP2 PPP1CC ZCCHC10 SND1 TMED9 GRINA CENPX RBM8A BIRC3 GFUS DNAJC3 ADAMTS6 COX4I1 RNASEH2C G3BP1 DXO KMT2E NAPSA SINHCAF COXFA4L2 AUP1 ATP5IF1 FTSJ3 ATP5F1E CCR10 RNGTT ATP5MK CSK DRAP1 EIF2S1 PLEKHF2 EDEM1 MAP3K2 ACBD6 IARS2 DCTN5 EDEM2 DCPS HSPH1 MRPL15 PRDX6 MAP3K7CL REL CAPZA2 SKIL IFNGR1 ADD3 CALM3 RILPL2 FUT8 PMVK LAGE3 TMEM59 GTF2E2 EEF1A1 EIF2B4 MAD1L1 ICAM3 SNU13 ATP5F1A MRPL22 SNAPC1 PDAP1 CDK1 COMMD1 PTK2B OSTC B2M BAZ1B RRP7A CDC73 NDUFAF8 AP2S1 RPA1 ODC1 RHOBTB2 RPS25 CARHSP1 MCM4 STAT1 STAT3 VAMP1 FAIM ATP6V1G1 PIM1 SSU72 LLPH DBF4 PPP1R35 HSBP1 UBE2L6 RCSD1 TAGAP PSMB1 ARMCX3 EIF5 BBC3 PEBP1 DAPP1 CDKN3 YBEY PSMD4 FCER2 PSMA5 ELL2 SLC25A4 FCRL1 WDR43 HNRNPD NOL4 ALOX5 HINT2 EIF3B RNH1 TIMM50 SPRYD4 RIPOR2 USO1 CDCA8 SNRPA FKBP3 PSAP CD37 GMDS DAZAP1 NDUFAF3 EIF5B EIF3E NUCKS1 CHLSN HLA-DRB1 MSN CDK4 ATM NFKBIE GLIPR1 IFI27L1 ATF4 NAPG SORL1 ADSS2 TTC1 SIPA1 SNRPF MRPL4 SELENOK TPX2 SIVA1 U2AF1L4 TGFBR2 SSRP1 PRKDC EIF3J TFG CFAP251 SLC35B1 RCN2 MPV17 RNF181 RITA1 HDIP1 ACAA2 EPRS1 SNRPD3 PSMD8 P4HB MCTS1 MCM7 TMED2 GGA1 RFC3 NOB1 MRPS12 RPS23 STT3B TMEM214 FBXW5 HLA-DOB PSMA4 BUD31 ATAD2 SLC25A3 GCC2 PDIA4 SHMT2 FAU MRPL9 UQCRQ EMP3 COXFA4 CD72 ARL6IP4 POLDIP2 EIF1AY NAA38 HELLS PSMD12 MYBL2 DDOST TSLIG1 ID2 TFF3 SMARCB1 PAIP2 MYL6 RPN2 S100A10 CACYBP SEC61G EMC6 ST6GAL1 AIM2 RPL39L DNPH1 BUB3 MDM4 CORO1B ITGAE ZFP36L2 POLR2J DHRS9 RPS13 RGS10 YBX3 GSPT1 MRPS33 BICD2 ETS1 WNK1 TOMM22 ENY2 TCP1 DSTN NFU1 PLEK PTGES2 PCMTD1 CDC37 LMO7 BCL2L12 MARCHF1 GLO1 GNB3 ADD1 DTX3L MAT2A ZYX BTG3 UBE2S NCKAP1L TANK ERH HLA-DOA MRPL20 RPS26 CCT3 CYCS NGLY1 CRELD2 PTTG1 CXCR5 NOP14 BOLA3 SLC1A4 PPHLN1 CLTC TOP2A NOP10 SCPEP1 EIF4B EFHD2 SH3GLB1 GCSAM MDFIC RPS4Y1 HLA-DPB1 MED10 POLR2H RPL30 DDX11 ATP5MC3 GADD45GIP1 C1QA LYST FUOM CBX5 PLK1 THEMIS2 GYG1 BCL2A1 ZFAT S100A11 FKBP2 ATP5F1B HSD17B10 SKA2 BID VPS25 RPL17 SEM1 CASP4 CIP2A UBE2G1 RRP1B BRK1 APEH LPXN MRPL57 SP110 SNX2 ALG3 RPS15A CCT5 PPP1R18 RNF7 SEC61A1 SNRPG METAP2 DHX37 ATP5F1D DNM1L PTPRC FCRL2 SELL UXT SMAGP POLR2F CHCHD1 JSRP1 HNRNPU CDKN2C DDIT3 TUBA1C SLC75A1 RPL34 SCP2 TOMM40 LARP4 CCDC124 ANKRD13A DNMT1 NFKBIZ UTRN HNRNPA0 SARAF NDUFS6 UBE2K NCAPD2 RPL7 RGS2 MS4A1 SF3B6 TPM2 TRAF5 CISD1 NDUFB11 ARF4 COL9A3 MRPS7 YWHAH MRPS34 H2AZ1 AICDA MYL6B NUCB2 PNRC2 DAD1 TPM4 HHEX NME1 PPDPF AURKAIP1 CSTB ORMDL2 MARCKSL1 SERPINF1 CDK2AP2 KLHL18 MRPS6 DDX6 GNG5 CMSS1 CENPM MAD2L1 CYBB BTLA POP5 PSME2 UAP1 RASGRP2 PRELID1 ANKRD17 GPBP1 NDUFV1 RGS1 SEMA4A CLINT1 KLHL42 DERL1 ANP32B SPCS1 BNIP3 UQCRC1 HNRNPUL1 OS9 VPS4B GOLIM4 ATOX1 TFRC MDM2 STAC3 RAPGEF1 PRDX3 SEC11C TRAPPC2L ATRX S100A4 IMMT ROMO1 PTRHD1 MCM3AP TXNRD1 PDCD11 COX5B ATP5MF SESN1 ILF2 REXO2 LNPEP SFPQ C1QB CCDC167 G3BP2 BBX CWF19L2 GINS2 EXOSC4 CDK6 GBP1 RPL39 CCR6 IGLL5 GRN THOC7 MYL12A EHD1 CD81 PES1 VCP SRSF2 SNRPA1 RFTN1 DECR2 RRP1 RASGRP3 PTGES3 ANAPC16 PARK7 CKAP4 DARS1 LDHA RAC1 RPS29 CENPU NFATC3 EEF1D IRF4 RPS6 CFAP298 CDV3 ELAC2 HCST TXNDC17 RPL24 TMSB4X ECHDC1 SQSTM1 PSMB6 PPP1R16B EVL NDUFAB1 PFDN5 AKR7A2 NOPCHAP1 UQCRB ADK RPL9 ABRACL LSM5 FDPS PSMD14 PA2G4 CHD4 POU2F2 DAP SFXN4 RAD51AP1 CCT6A TIMM17A TMEM106C TRIAP1 H4C3 RER1 DCAF12 PAK2 ERP29 TBL1XR1 NDUFB1 DESI2 CDCA7 ELOB CD52 RPL18 ATG101 ICAM1 COMMD6 MPZL1 BST2 RRBP1 NDUFA12 RUNX1 FXYD5 RABAC1 SRP9 UBA1 TCF4 TUBA1B PABPC1 RBPJ PRMT1 SNX3 PDZD11 SGO2 ANTKMT EAPP ENO1 MT1F PSMC6 CKS2 CKAP5 VGLL4 GART EI24 SAMD9 ATIC SUPT6H NUCLEOLIN ATP5ME PSMB2 CINP SMARCA5 EIF3A UBL5 EBNA1BP2 RPLP0 PSMB4 MRPL47 PIM2 RPL11 CD200 CRIP1 UBR5 FAM3C IL21R TNFRSF13C DCTN2 TAF10 RPS3A KPNA2 SS18 RAB21 HLA-B BTK MIB2 NDUFB4 PRDX4 CPSF6 EIF4A3 TSTD1 TOX2 ISOC2 TXLNA LAPTM4A APOC1 JUN SEC11A S1PR4 FERMT3 CENPF SELENOM ARPC5L MRPS11 TIMM8B ARHGAP15 PHPT1 ITPA BAX AIFM1 UBXN4 PREB TESC BRCA2 RPS19 AARS1 SSR2 SRSF5 NDUFS5 RHOBTB3 ADI1 ANAPC11 FUS CDKN2D EIF4G1 UBE2E2 NPLOC4 SMS CLPP GNG7 IMP4 SUMO2 EPC1 KRAS TUBB2A OXCT1 UBAP2 MAP4K1 USP8 SNRPB WDR24 DBI UQCRH PHB1 SUDS3 ILF3 CCDC88A APOD PRDX1 CNP MRPL27 CTSA SURF4 SUPT5H FCGR2B PTPN7 MTCH2 SSR4 PHF11 TMEM167A CAPG RPL38 NRDC HDLBP UBE2T PSMA3 AKR1A1 COX17 SUPT4H1 HERPUD1 SLC25A1 UBB MIDN BTG1 TSR1 IFITM1 TTF2 LIX1 UQCC3 NUDC KDM5A ANP32E NCF1 CANX ERLEC1 SEC62 C1QBP COX5A CCNB1 IFI27L2 HNRNPAB GADD45A CD63 MDH2 CCDC34 SRM HSPA5 EZH2 SLIRP HMGB2 MANF MRPL41 ORC6 CAND1 STAT6 SNRPD2 SNRPD1 NENF BLNK PSMD1 KIF2C NUDT21 SRP14 CCT2 ZNHIT1 HMGA1 HAX1 ZNF593 TIMM13 DKC1 ST6GALNAC4 GLUL DDX39A MRPL55 NFX1 TRIM28 LYAR MTDH RASSF6 EVA1B DDX24 NOP53 DNAJA1 UBE2J1 ANXA5 GCN1 MAN1A1 JMJD4 ATP6V1E1 XBP1 MPC2 LTB CCND3 HSPE1 FNBP1 TUFM DTX1 MRPS15 ECH1 FBL RBMX NDUFS4 S100A9 SERP1 UBA5 NANS CD40 ELP6 CLTA ZWINT HNRNPC IGL UBALD2 GCHFR ATP6AP2 ACADVL CTSH MRPS16 ALG2 CLEC2B NCOA1 GGNBP2 HIVEP3 CYSLTR1 HMGN3 CYB5R3 IGF2BP3 ARL3 CISD2 DYNC1H1 DNAJC7 TDG MCUB COQ4 PLPP5 ASPM ST14 ZMAT3 MBNL1 TXNDC11 SDF2L1 SNRNP70 TKT IARS1 CASP3 NHP2 MRPL40 AP3B1 PCDH9 SEC14L1 DUSP2 MFAP1 LY86 USP5 DCK PPP2R1A PHB2 GLS CEBPZ MRPL52 QRSL1 ISCU STK17B EIF2S2 TMEM258 GTF3C6 ZNF804A RBX1 PAICS MZT2A BLOC1S2 NAP1L1 NDUFB8 HNRNPM ATF5 TOP1 PLEKHA2 ECI1 TMA7 LSM6 FKBP11 STX7 CLPTM1L H2AX DHX15 UBA52 TRAM2 SPIB YPEL3 TPP2 PSMB7 RPS19BP1 MACROH2A1 ANXA2 PHF6 PCBP2 ANXA2R PSMC3 BASP1 ZNF292 P2RY10 SNX29 RASSF2 STRBP ECHS1 RASAL1 SMARCD1 CD27 PDIA3 SIL1 RPAP3 ACADM TSLIG3A JCHAIN ZNF827 KHDRBS1 PSMB3 PSMA7 FAM50A SH3BGRL3 NDUFB9 SNRNP200 LRPPRC MT-ND3 ASB2 CARD16 EVI2B CCR7 MCL1 TRABD DDX23 PRDM1 CFLAR MDN1 PARP1 STRAP BCAS4 RPL22L1 IMPDH2 CDK13 ARID3A SMC2 DIAPH1 CDC20 HLA-DPA1 PABPC4 SLC1A5 FADS3 BIRC6 ATP6V0B HDGF PFN1 POU2AF1 HMGXB3 MRPS35 TRAF4 CHMP2A RPS10 AURKB DERL3 SLC25A19
Column: 13073_2022_1110_MOESM7_ESM.xlsx-nmBc2-gene
Caption: visualized the most differentially expressed genes between the Bc clusters (Fig. 2G; Additional file **7**)  Additional file 7: Table S5. Top markers of the B cell clusters

Genes (897): CDC42 TXNIP TESC GSTP1 TFEB FUT8 S100A6 VPREB3 PARP1 MARF1 HLA-C RCSD1 SMARCB1 BLOC1S1 PRMT1 PRRC2B CXCR4 GADD45GIP1 SRSF4 P4HA2 TMEM87A ATOSA SLC4A7 CORO1A NUB1 S100A4 PRKD3 NINJ1 ADAR HNRNPH1 SH3BP5 CD52 TCF25 DDX17 SSR2 HNRNPA0 ZC3H12A SMAD2 BASP1 RPL22L1 UCP2 EIF3M BCAT2 GPATCH4 TP53INP1 RPL29 SRRM1 IKZF3 SYNRG DUT BTAF1 MARCHF7 CCDC186 COPZ1 DMAC1 ATRX TSPAN3 PSMB8 NDUFA11 CALR PPA1 DYNLL1 RBM26 SPIB RAN SNU13 FABP5 AICDA PKN2 CNN2 LSM3 MRPS35 NSA2 TMED9 SERPINA9 ERLEC1 TPM2 PRDX5 CD82 IMP4 MCRIP2 SP100 BDP1 NAP1L1 RPS3A RGS13 ARMCX2 HLA-DPA1 ZNF593 TXNDC17 PEA15 ANXA2 SNRPD1 RPL7A PRELID1 TMED4 OST4 LDHB CDK12 SNRPF RPN2 HCK SDF2L1 APLP2 SEL1L FCMR BBC3 PDIA3 POLR2F EIF4A1 SNX3 DNPH1 RPL32 SPRYD4 SCAND1 IKZF1 BCAS4 MYL6 ARID5A RPF2 S100A13 DNAJC1 DIAPH1 STAC3 CCR7 WAC HLA-E SMC4 LPXN EIF3I GATM RPL19 PPP2R1A BCL2A1 MPEG1 PABPC1 DTX1 RAB14 PDIA2 ZNF148 PPM1K RPL36A CD74 PEBP1 CD46 CMSS1 CSNK1A1 PARP15 CKAP4 CAND1 PTTG1 ASB2 DBI MEF2C MZB1 COXFA4L2 GGNBP2 CNTRL LYRM4 APOD NCBP2AS2 COTL1 LYZ PPP2R5E GPBP1 DAPP1 HNRNPDL RESF1 UFC1 POMP WASHC4 EBF1 ATP5F1B PCF11 ITPA MT-ATP6 TRAP1 TUT7 ERP44 EEF1A1 HNRNPA3 EIF3L C6orf62 CIRSR CUL3 PPP1R14B RPS5 SERINC1 RECQL HYCC2 EML4 ARID5B PDIA6 TOMM7 LPP PARP14 ATP6AP2 RPS27A RPS6 LY86 ANKLE2 SMAP2 TLE3 PGLS DLGAP5 TTN SMIM20 TPR PCM1 STRAP ACTR2 ADA PRDX1 CISD1 ACAP2 SMU1 SLC25A3 UBE2B RPS17 ETNK1 TNFRSF17 CELF2 HUWE1 CCT2 CYB5R3 CDC40 ZFAT PA2G4 EMP3 UVRAG NACA ZBTB20 ITGAE SMNDC1 HINT1 BRK1 NDUFAF8 SAP30BP ARPC3 HLA-DRA MCTS1 MPG PFN1 MTREX RPS19BP1 RPS23 TRIM38 DRAM2 USP34 TPI1 RNASE6 ATP5MC1 YIPF4 NPM3 APOE CHD6 SRSF6 PPDPF NAXE LBR RSBN1 DDHD1 DHRS9 BZW2 SH3BGRL3 LDHA RAP1B DCTN2 PSMA4 HMGB2 CORO1B SCNM1 USP48 PRPF38B MLF2 SLC38A1 DERL3 SERPINB1 PDCD4 FCER2 PSMD6 ATP5MC3 RBM8A NDUFB2 NAA38 ARID1B RPL8 MT-CO1 FOXP1 FKBP5 HLA-B NME1 RFC1 MAP3K7CL ARL6IP5 NUSAP1 GLUL FTH1 RPS7 GTF3C6 RPLP0 TLE5 RERE URM1 RRP7A ZRANB2 PDS5A PDCD6IP EMB SETD2 SH3BGRL TMED10 MPI HLA-DMA RNF7 OAZ1 CCNA2 FDXR RPL7 FTL YBX3 SRSF10 AP2M1 ATP5PB PNRC1 BIN1 TNFAIP8 SEL1L3 SSR4 EIF2S3 SSBP1 ARHGAP45 TMED2 GPR183 ASH1L BICD2 ADD3 GAPDH NSMCE1 RGS16 YPEL3 MSN ENO1 RAB30 EBNA1BP2 ATP5F1D HELZ NIPBL ZBTB48 HSD17B10 GNB3 MT-ND2 CHMP2A OSBPL8 RPL4 CNOT1 PDE4B PRKDC RPAP3 NOB1 SMG1 NDUFV1 UBXN4 PAK2 MRPL36 SNTA1 ARID4A CDC42SE1 STK4 TOP2A TIMM8B GNG7 RABGAP1L GCHFR MESD SF3B1 GRHPR HSPE1 MARCHF1 DTNBP1 RAC1 MRPS33 CEP55 CENPF COL9A3 ROCK1 LGALS1 SNRNP200 BAZ1B MARCKSL1 CCT3 C1orf162 ATP5MC2 AIM2 ATP5MJ MRPL37 PLAAT4 IRF8 SMC5 S100A8 CCT5 CYC1 RABAC1 CD83 STAT1 MMAB PPIB SNRPE MRPL24 CLDN14 NHP2 ECH1 RPL23A LRPPRC GET3 SNAPIN HNRNPC ISOC2 HLA-DMB CHCHD10 C12orf57 THOC7 DUSP2 MDM4 VIM PSMD4 MYL6B RPSA RPS13 NCOA3 MRPL47 CEBPZ RPS2 PPIG SEC61B HMGA1 NOP53 RBL2 APPL1 TGFBR2 PPP6R2 HMMR FKBP2 IZUMO4 CLEC2D HSP90AB1 USP8 PLPP5 RUVBL2 FUBP1 PRDX4 FBP1 NBDY MCM5 SELENOT SNX6 RC3H1 MTMR14 PSMB7 GOT2 B2M STOML2 EEF1D RAD21 NDUFB8 CAPZA1 TUBB4B OGA SELENOF WNK1 CDKN1B CBX5 ELP6 ZNF428 HLA-DQA1 RPL38 TNKS2 CFLAR AKAP13 SFT2D2 CDKN2D UQCRC1 KLHL24 RPL26 H1-4 SP140 CD19 FKBP11 ACTG1 ATIC MYG1 RSF1 BOD1L1 TMSB10 TUBA1B BNIP2 FADS3 SEM1 TKT SRP14 BOP1 RBBP6 PLEKHF2 WDR77 RITA1 RPS24 RNASET2 SNRPA GMFG HLA-DRB1 PDIA4 EZH2 YWHAZ MRPL27 RPL27A NDUFB5 IFITM1 MRPS11 GYG1 SELL ACBD3 IGL TPX2 RPL35A CD164 POP5 EHD1 RPL6 PLAC8 NAPSA AFF3 EIF3E EDEM2 ALOX5AP BLOC1S2 RPS4X TRAF4 CYB5R2 UFM1 BTF3 IMPDH2 CCDC124 MRPS21 APRT ZNHIT1 BUD31 UBB SPTBN1 PAICS SEC11C CDCA8 OGT MAGEF1 TRABD CYTIP MKNK2 SDHC SNRPD2 RPS18 LRPAP1 H2AC20 TMPO PSMB4 PFDN6 DNAJC7 MANF SNRPC BPTF GRN SP140L AFTPH PES1 PRDX6 UQCRFS1 S100A9 GPATCH8 CNP NDUFS5 UQCRH JAK1 LAMTOR2 RNASEH2B SHMT2 RPL24 RPL37 PSIP1 STX7 RALGPS2 JSRP1 TAX1BP1 TMEM59 DNAJC3 NUDT3 MDH2 RPL13A HERPUD1 ARPC2 MBNL1 TRIAP1 POU2F2 RPS25 TAGLN2 DCAF12 NDUFS2 CNPY3 TRMT10C H1-3 MIB2 SELENOK CDCA7L PLAAT3 NDUFB9 SNX10 CRELD2 CD79B RPS9 SNRPB SMIM14 DEK IRF2 COX5A ETFB ERH VPS13C P4HB ISG15 RPS4Y1 SQOR NIT2 ATP2B1 TSPAN13 SNX2 NKTR ZFP36L2 ZNF292 IRF1 EXOSC7 ACTG2 SMARCA5 PSORS1C2 GTSF1 GNB1 RACK1 TSPYL1 UBL5 ATXN7L3B BID EFCAB14 DNAJC10 KIF20B KLF2 CHD9 SMCHD1 TFF3 EDEM1 TRAM1 DDX54 SEC62 NCOR1 JARID2 PSMB3 MRPS15 BCL11A LYN SSR3 HLA-DRB5 OAZ2 MT-ND5 ELOB DDX24 ELF1 CSDE1 NOP56 ANAPC16 PPP1CC RPS26 PHB2 CCT7 ANKRD12 RPL30 PLEK ATP5MF OSTF1 BEX3 NSD3 MRPL4 FCRL5 CD9 PTEN PDHB COXFA4 TXN2 ERBIN RFTN1 MRPL3 RTRAF NDUFS6 MRPS18B EPS15 BTG2 SERPINB9 TOMM22 MKI67 AURKAIP1 NDUFV2 YTHDC1 ARIH1 NOPCHAP1 ATF7IP RPL3 CHTOP PURA ATG12 NRDC MCM3AP GNAI3 HSPA5 NDUFS3 CSK MT-ATP8 RPS3 BIK COX6B1 ITPR2 RTCB BANK1 CD47 SUPT4H1 SMC6 SP110 RBMX HBB ITGB2 PMPCA APEX1 TRAF5 PSMB1 ESD HLA-F NRN1 BRCA2 EIF4G2 SRGN GLIPR1 PTRHD1 BRD7 VPS4B EVI2B ARID1A EIF6 NXPH4 LDLRAD4 EIF2AK2 UQCRC2 ATP5F1A EPC1 HNRNPF NIN TSC22D3 RPL14 MRFAP1 SLC25A6 TMED8 PKM FGFR1OP2 PBK KRCC1 LAPTM4A FNBP4 PARK7 ACSF3 EI24 REL XPO1 EAF2 SIT1 SAT1 MAP3K2 PRR13 SLC2A5 RPL22 FBXW7 TLE1 KMT2E RABEP1 VDAC1 ZCCHC7 S1PR4 ATP5F1C PLBD1 USP15 TCF4 HSPA8 RPS10 H4C3 EMG1 MT-ND3 TUFM AHCY GLO1 TIMM13 AP3B1 EXOSC4 CALCOCO2 DECR2 RPL35 LMO2 POLR2H EEF2 RPL5 JCHAIN PPP1CA RPL12 LTAP1 TGOLN2 UBE2L6 TLN1 GNG11 PHIP ECHS1 BANF1 MIF GMDS SOD1 RBM33 PSMB6 BNIP3 TPT1 ISCU FBL DDX5 CHD7 MARCKS MTCH2 LMAN2 HLA-DQA2 PCMTD1 NPM1 FBXW11 PLCD1 DENND6B ARL6IP4 WIPF1 EIF3D AKAP17A CAMK2D MT1X SERF2 EIF3H ETS1 SLC25A5 KREMEN2 COA4 PIK3AP1 HHEX TRAPPC6A FXYD5 MIEN1 SUSD3 ZDHHC21 TMBIM6 ST14 ARHGDIB PPP4R3B H1-2 SGO2 NLRP7 C1QBP LAMTOR5 ASPM SUB1 ILF2 ATP5PO CYBB CREBBP MRPS12 RSBN1L LUC7L3 RRP9 RCN2 HSP90B1 GPCPD1 MRPL14 PQBP1 CD180 PBRM1 MRPL51 PSAP PPP1R10 PIM1 MRPS18A CCDC6 CCL17 MT2A ARID4B RPL10A POLR2G
Column: 13073_2022_1110_MOESM7_ESM.xlsx-mBc1-gene
Caption: visualized the most differentially expressed genes between the Bc clusters (Fig. 2G; Additional file **7**)  Additional file 7: Table S5. Top markers of the B cell clusters

Paper: PMC9509601 (part 4 of 7)
